Source: Rummagene, which extracts columns of genes from supplementary tables. Genes are given as human symbols even where the study used another organism, and not in the table's order.

Genes (25): CARD9 DBR1 GATA2 GINS1 IFIH1 IFNAR1 IFNAR2 IRAK1 IRF3 IRF4 IRF7 IRF8 IRF9 ISG15 JAK1 MCM4 RBCK1 RNF31 SAMD9 SAMD9L STAT1 STAT2 TIRAP TYK2 USP18
Column: v1.xml-Table_1-Protein

Genes (31): CARD9 CSF3R DBR1 GATA2 GINS1 IFNAR1 IFNAR2 IL6ST IRAK1 IRF3 IRF4 IRF7 IRF8 IRF9 ISG15 JAGN1 JAK1 MCM4 POLA1 RORC RPSA SAMD9 SAMD9L SMARCD2 STAT1 STAT2 TIRAP TYK2 USP18 VPS45 WDR1
Column: v1.xml-Table_1-Gene

Paper: PMC6358521
